Paper: PMC12675374
Source: Rummagene, which extracts columns of genes from supplementary tables. Genes are given as human symbols even where the study used another organism, and not in the table's order.

Column: fimmu-16-1658867.nxml-Table_1-Target_antigen
Genes (8): ADGRB1, CD19, FAP, IL10, MOG, TNFRSF17, TSHR, XCR1
